Paper: PMC6080943
Source: Rummagene, which extracts columns of genes from supplementary tables. Genes are given as human symbols even where the study used another organism, and not in the table's order.

Column: JCB_201706041_TableS1.xlsx-Cart_A_B_Normalized_GH3-Table_S1_Raw_expression_data_from_the_NanoString_array
Caption: Table S1 (Excel file)
Genes (262): ABR ABRA ACTB ACTC1 ACTG1 ACTN1 ACTN2 ACTN4 ACTR3 AFDN AKAP13 AMOTL1 ANGPT2 ANLN ARF6 ARHGAP27 ARHGAP5 ARHGEF1 ARHGEF10 ARHGEF10L ARHGEF11 ARHGEF12 ARHGEF15 ARHGEF17 ARHGEF18 ARHGEF19 ARHGEF2 ARHGEF26 ARHGEF28 ARHGEF3 ARHGEF37 ARHGEF39 ARHGEF5 ARHGEF7 ARHGEF9 ARPC1A ARPC1B ARPC2 ARPC3 ARPC5 AVIL BAIAP2 BCAR1 BDKRB1 BDKRB2 CADM1 CADM3 CAPZA1 CAPZA2 CCM2 CDC42 CDC42BPA CDC42BPB CDC42EP3 CDH1 CDH11 CDH2 CDH24 CDH5 CLDN1 CLDN10 CLDN11 CLDN12 CLDN14 CLDN15 CLDN16 CLDN18 CLDN19 CLDN2 CLDN20 CLDN3 CLDN5 CLDN6 CLDN7 CLDN8 CLDN9 CRB3 CTNNA1 CTNNA3 CTNNB1 CTNND1 CTTN CX3CL1 DAG1 DDR2 DLL1 DLL3 DLL4 DNMBP DST ECT2 EDN1 EDNRA EDNRB EGFR EPB41 ESAM EZR F11R F2R F2RL3 FARP1 FARP2 FGD1 FGD2 FGD3 FGD4 FGD5 FGD6 FLNA FLNB FLT1 FYN GSN GTPBP4 HES1 HEY1 HEY2 HRH1 HRH2 HRH3 HRH4 ICAM1 ICAM2 ICAM3 IQGAP1 ITGA1 ITGA2 ITGA3 ITGA5 ITGA6 ITGAE ITGAV ITGB1 ITGB3 ITGB4 ITGB7 ITGB8 ITM2A ITSN1 ITSN2 JAG1 JAG2 JAM2 JAM3 KALRN KDR LAMC2 LASP1 LIMA1 MAGI1 MEOX2 MET MYH10 MYH9 MYL10 MYL12A MYL12B MYL2 MYL4 MYL5 MYL6 MYL6B MYL9 MYLK MYO1C MYO5C MYO6 MYO9B NECTIN2 NECTIN3 NET1 NEXN NGEF NOTCH1 NOTCH2 NOTCH3 NOTCH4 NRCAM OCLN PARD3 PARD6A PARD6G PDCD10 PDLIM5 PECAM1 PKP4 PLEKHG1 PLEKHG2 PLEKHG4 PLEKHG5 PREX1 PREX2 PTK2 PTPRB PTPRF PTPRM PVR PXN RAB22A RAB27A RAB29 RAB35 RAB4A RAB5B RAB7A RAB9A RAC1 RAC2 RAC3 RAP1A RHOA RHOB RHOC RHOD RHOG RND1 RND2 RND3 S1PR1 S1PR2 S1PR3 SELE SMTN SORBS2 SOS1 SOS2 SPARCL1 SPATA13 SPTAN1 SPTBN1 SRC STEAP1 SYMPK TEK TGFBR1 TIAM1 TIAM2 TJAP1 TJP1 TJP2 TJP3 TLN1 TNFRSF1A TNFRSF1B TPM1 TPM2 TPM3 TRIO TRIP6 TWF1 VAV2 VAV3 VCAM1 VCL VEGFA VEGFB VEGFC WASF1 WASL YES1 ZYX
